Paper: PMC4496574
Source: Rummagene, which extracts columns of genes from supplementary tables. Genes are given as human symbols even where the study used another organism, and not in the table's order.

Column: fphar-06-00144.nxml--Batch
Caption: Table **4**  Drug release kinetics data for all formulationsF1F2F3F4F5F6F7F8F9MKTBilayer
Genes (7): F2 F8 F5 F3 F9 F7 ATP5PF
